Paper: PMC11852894
Source: Rummagene, which extracts columns of genes from supplementary tables. Genes are given as human symbols even where the study used another organism, and not in the table's order.

Column: jvi.02264-24.nxml-TABLE_2-Gene_name
Genes (6): CXCL10, GAPDH, HPRT1, IFIT1, IKBKG, TNFAIP3
